Paper: PMC8065709
Gene lists read by software from the paper's tables and supplementary files (Rummagene). Names were converted to human gene symbols, whatever the organism studied; row order is not kept.

Column: biomolecules-11-00501.nxml--Protein
Genes (5): CACNA1B, CACNA1E, CACNA1A, FUT1, NLRP3
